Gene lists read by software from the paper's tables and supplementary files (Rummagene). Names were converted to human gene symbols, whatever the organism studied; row order is not kept.

Genes (10): B2M FN1 ITGA5 MYD88 NLRP3 PTK2 RELA TLR4 VCL VIM
Column: ijms-24-06622.nxml--Gene
Caption: Gene Expression Master Mix (cat.n°1055772, Tema Ricerca Srl) were utilized according to standard protocols (**Table 1**)  Primer sequences used for real-time PCR reactionsTLR4MYD88RELANLRP3FN1VIMVCLPTK2ITGA5ITG1BB2M

Paper: PMC10095426
